Paper: PMC9808555
Source: Rummagene, which extracts columns of genes from supplementary tables. Genes are given as human symbols even where the study used another organism, and not in the table's order.

Column: MCS006235Roj.nxml--Gene
Genes (8): FBN1 KCNJ2 GNB1 DNAH9 FOXP1 MID1 TGFBR1 SCN1A
